Source: Rummagene, which extracts columns of genes from supplementary tables. Genes are given as human symbols even where the study used another organism, and not in the table's order.

Genes (6): CD163, CX3CR1, CD14, CD68, MRC1, PTPRC
Column: nlz030.nxml--Immune_Marker
Caption: TG2+ cells colabeling with immune cell markers in inflammatory MS lesions are summarized in **Table 3**  TG2 and Immune Cell Marker Colocalization in MS LesionsCD45CD3CD20CD14CD11bCD68CX3CR1CD163CD206

Paper: PMC6524631
